Paper: PMC12692014
Gene lists read by software from the paper's tables and supplementary files (Rummagene). Names were converted to human gene symbols, whatever the organism studied; row order is not kept.

Column: foods-14-04121.nxml-Table_2-Gene
Genes (6): CD36 FABP2 FFAR2 GAPDH MGAT2 NPC1L1
